Paper: PMC8777552
Source: Rummagene, which extracts columns of genes from supplementary tables. Genes are given as human symbols even where the study used another organism, and not in the table's order.

Column: 12672_2021_Article_432.nxml--Marker_symbol
Caption: selected manuscripts included in this scoping review, the following information was plotted in Table **2**  Selected publications accessing the influence of molecular markers on clinical outcomes of Tamoxifen-resistant breast cancer patientsMARCKSCYP2D6NCOR2EBAG9SOX2ki-67AGR2ERαAURKAEZH2STAT3STAT1MAGEA2RRM2YAP1TBK1IGF1RIGF1IGFBP3IRS1HMGB2FOXM1LAMP3PTPN2FYNCTSOBcl-2TGFBR2SMAD2SRCABCB1AKAP13FRS2miR-4653-3pPak1EGFRGATA3ANXA1CALD1PDCD4OCIAD1CGNG3BP2ABCC2Nrf2ABCC1ABCC3NQO1SIAH214–3-3ζOct4AURKBPRCIP2AmiR-222PAK2CD24CD44ALDH1RBP2
Genes (51): ABCB1 ABCC1 ABCC2 ABCC3 AGR2 AKAP13 ALDH1A1 ANXA1 AURKA AURKB BCL2 CALD1 CD24 CD44 CGN CIP2A CTSO CYP2D6 EBAG9 EGFR EZH2 FOXM1 FRS2 FYN G3BP2 GATA3 HMGB2 IGF1 IGF1R IGFBP3 IRS1 LAMP3 MAGEA2 MARCKS NCOR2 NQO1 OCIAD1 PAK2 PDCD4 PTPN2 RBP2 RRM2 SIAH2 SMAD2 SOX2 SRC STAT1 STAT3 TBK1 TGFBR2 YAP1
